Paper: PMC4896979
Gene lists read by software from the paper's tables and supplementary files (Rummagene). Names were converted to human gene symbols, whatever the organism studied; row order is not kept.

Column: 281_2016_Article_560.nxml--Cytokine
Caption: alveolar epithelial cells have been reported in vitro, which were augmented by dexamethasone treatment [**1**]  Anti-inflammatory bioactivities of various cytokinesIL-1raIL-2IL-4IL-6IL-10IL-11IL-13IL-22IL-27IL-35IL-37IL-38TGFβIFNα
Genes (11): IL13 IL11 IL1RN IL10 IL2 IL4 IL22 IL27 IL38 IL37 IL6
